Paper: PMC10313366
Source: Rummagene, which extracts columns of genes from supplementary tables. Genes are given as human symbols even where the study used another organism, and not in the table's order.

Column: jci-133-167929-s215.pdf-13-Gene_ID
Caption: Supplemental data
Genes (12): B3GAT3, BCR, CFAP44, EML3, ERGIC3, FAM135B, GOLPH3L, MTA2, SPOCK1, VAV2, YY1AP1, ZNF486
